Paper: PMC12532714
Source: Rummagene, which extracts columns of genes from supplementary tables. Genes are given as human symbols even where the study used another organism, and not in the table's order.

Column: 12016_2025_Article_9105.nxml-Table_5-Unnamed_0
Genes (8): NEDD4, SPOP, HUWE1, COP1, MIB2, FBXO22, FBXW7, TRIM21
